Source: Rummagene, which extracts columns of genes from supplementary tables. Genes are given as human symbols even where the study used another organism, and not in the table's order.

Genes (7): CD27, CD70, FASLG, ICOSLG, LY9, NECTIN4, CXCL13
Column: tlcr-12-01-14.nxml--Protein
Caption: of the seven proteins were upregulated in progression samples, whereas six proteins were downregulated (**Table 2**)  Significantly differentially regulated proteins in response versus progression samplesCD27CD70CXCL13FASLGICOSLGLY9NECTIN4

Paper: PMC9903085
